Gene lists read by software from the paper's tables and supplementary files (Rummagene). Names were converted to human gene symbols, whatever the organism studied; row order is not kept.

Genes (1308): ESR1, KDR, PPP1R12B, UPF1, PON1, BABAM1, TSN, TSSK6, TCERG1, VLDLR, BRMS1, SERPINB9, MYL11, PRPF40A, HOXB2, LXN, H4C16, TRIM37, RPS6KA1, ST13, ATG5, APP, PDHB, KNG1, RNF144A, IL6, GTF2H1, CALR, CYC1, RAN, ZKSCAN8, ARF6, CNBP, EIF2AK3, C9, TNFRSF10A, PPP1CA, MT-CO2, RALBP1, CDH1, IGDCC3, CFAP52, F2, LRPPRC, NOS3, ATP7A, PSMD12, TUBA3E, NRSN1, TRAF1, SRC, PAFAH1B3, SAE1, REN, ZNG1A, LSM2, AURKA, FOXO3, ZNF446, CRYAA, RAE1, PFAS, PSMC4, GADD45GIP1, PSMB8, VTN, SMAD3, PHYH, HSF1, NME2, SIVA1, CLASP2, DLST, SQSTM1, LIME1, GSPT1, ATF7IP, LRRC8D, BRCA2, UNC45A, ERN1, HNRNPA2B1, SNCAIP, MAP2K6, ACLY, NOA1, HSPB7, IKBKB, TUBA1A, TNPO1, RAB10, MAPK11, CHEK1, TRAF2, RAC3, NFKBIB, YWHAE, TRADD, NBR1, AGR3, PLCG1, CALM2, RNF11, AR, PSMD4, AIFM1, RNF19B, REL, HNRNPL, PPP3CA, TERF2IP, CDKN1A, NUAK2, PPA1, HSPA1A, OBI1, TBL1XR1, MTREX, BTRC, FES, EPS15, UPF3B, CCDC59, ENTR1, CXCR4, MPZL1, TOLLIP, RRAGB, TUBA3C, PHLDA1, CCS, AUP1, ADD1, CRB1, DAXX, STK4, TP53, H4C12, GTF2F1, RXRA, CREBBP, BTK, MED10, TRIM28, SKIC2, RIC8A, SBDS, MAGED1, NR4A1, ATP5F1C, F10, ATG101, SLC2A4, CCNA1, STX6, NCF4, CBLB, UBE2N, TSG101, NUP93, CTNNB1, PSMB4, USP13, LAT2, IFT38, PGAM5, TGFB1I1, YWHAB, UBOX5, SH3GLB2, PSMA1, HSP90AB1, FKBP5, STXBP1, UBE2O, CKS1B, CDKN1C, GFER, HMGCR, GPR37, GABARAPL2, C8B, SMURF2, FNIP1, NPAT, ATF2, UBE2D4, IKBKE, TANK, CCDC90B, RPA2, STX5, HLA-C, NQO1, ATP7B, MZF1, CRYBB2, STMN1, GUCY1B1, ZCCHC17, NEFM, HMOX1, FTH1, SKIL, TKT, SCAP, KRT15, ATG2A, PRPF8, FAM32A, APAF1, PPARA, RIPK2, SETDB1, DDX20, IMPDH2, TAF5, ABCB5, NOD1, RAF1, RNF168, RNF144B, TGFBR2, IARS1, BIRC2, PTPN1, HACL2, NFKB2, AJUBA, SSR4, CDC25A, MTHFD1L, MKRN3, NMT1, ASF1A, WASF1, EXOSC2, H4C3, ELF4, SKP2, MED19, PAFAH1B1, HSPD1, PIAS4, BCAR3, ILK, STX8, XPO1, LRRC59, CCNB1IP1, WASL, SF3A1, ACTC1, BMP1, SREBF2, STAMBP, LSM8, BMAL1, TARS1, SLC25A22, SET, GADD45G, SNCA, USP46, RNF113B, TEC, TIRAP, TAP1, HSD17B11, PPP2R1A, ARL4D, ARL1, TOMM70, RPLP1, PGK1, OSGEP, DAP3, MAP3K4, FCER1G, RRAGA, TXN, EIF6, NUDC, CDC37, ITCH, ABI1, GCOM1, CBLC, CAB39, CD40, BLNK, CNTF, CDKN2A, PDPK1, VCP, UBE2K, S100P, ZRANB1, MS4A2, HACD3, TK1, EIF1B, MTFP1, SEPTIN3, CEP126, NFKBIE, TNFSF10, SF3B1, HUS1, CSNK2A2, DDX39B, EXOSC7, PAICS, ARIH1, TSEN15, CFTR, TRAF6, CDK9, XPO7, TMBIM4, TAF15, CASP10, SCNN1A, TTC1, SKP1, XPO4, ZSCAN32, FCHSD1, MAP3K7, ANP32E, HSPH1, DISC1, KARS1, IGSF21, NEK1, PSMB1, PRNP, SHBG, DAZAP2, SMAD1, ACVR1, TFE3, LALBA, MYH10, BIRC5, PIN1, CCDC50, GTF3C3, HNRNPD, CALM3, DDX56, MYOC, SEC61B, NPEPPS, TXNDC12, TMED1, CALM1, OLFM2, PTMA, TUBA4A, XPOT, NPM1, DZIP3, STUB1, FANCC, LMNB1, C7, STK39, TMEM147, GGA3, ELOA2, CISD1, GLMN, SSR1, POLR3D, PTP4A3, LSM1, TFAP2B, PSMD8, TXNL1, TUBA1B, NINL, PTPRS, HSPE1, LEPR, TBK1, USP38, EEF1A1, GANAB, RB1CC1, UPF3A, PHC1, ZFAND5, GGA1, SUMO3, CDC6, RNF216, TOMM34, MAP3K5, CUL5, STX11, NR3C1, PIM1, EPB41, TIMM23, PRKAA1, MYL12A, PSMA7, MYO1B, RUVBL1, MYBL1, SART1, SMPD4, MYB, PSMD2, MAPK1, TAGLN2, FZR1, YWHAZ, NFKBIA, UPF2, UEVLD, PRKN, DNAJB11, MAP3K1, BRD7, SMC2, SLC34A1, KPNA1, PHB1, NOSTRIN, CYCS, GRB2, ERAP1, IL33, USP1, CMYA5, SMARCA2, UBXN7, TBL1X, AHCYL1, NELFCD, CSDE1, PSMD10, H4C8, TGM2, HDAC6, APOB, TTC27, DLGAP4, EZH2, ATP5F1D, FDX1, H4C1, LAT, TAF8, CRNKL1, PARP3, DNAJC7, MELK, PABPC1, GOT2, BAG1, UNC119, ACTR2, CCT3, XPO6, BRSK1, VPS16, RPL19, RIPK1, CHUK, EEF1G, MPHOSPH6, TNFRSF10B, BDNF, YWHAQ, BDKRB2, HIP1, NIPSNAP2, CAT, DYRK2, SDHB, HECW1, SORBS2, MAPKAPK5, LIN52, PIK3R1, S100A12, EXOSC10, MAPK9, EIF2AK1, EXOSC9, MSR1, MED29, PACSIN3, XIAP, H4C11, COPS5, ASF1B, AIRE, CCNB1, FAHD1, PACSIN1, EPHB2, KRT77, HRAS, ORC1, IL1R2, SETD7, IMMT, UBL4A, RIF1, MAPK8, RASA1, SAT1, EXOSC1, UBQLN1, KIF5B, RNF7, CXCR2, KRT85, H4C15, SUMO1, PDAP1, H4C2, GRIN2D, UBLCP1, PPP2R2B, CUL1, NEK6, CRYAB, IFT54, UBXN1, DLD, RELB, SFXN4, FAF1, RNF19A, UBE2E2, PIK3CA, NDUFS8, HLTF, PPP2CB, PEX5, CLK1, VPS28, AHCYL2, ECPAS, COL7A1, ABCD3, MAGEA6, POLR2A, GNAI2, H4C14, SMAP1, CPSF1, DNAAF4, GCH1, IKBKG, WASHC3, UBC, PIAS3, PSMB3, EEA1, TRIM24, LCK, DGKE, ATXN7L3, RPN2, NOSIP, GMIP, DNAJA3, SH3GL3, VAPB, EIF4E2, CHGB, NAP1L4, SRP9, LIPE, SUGP2, AHR, ZNF385A, SNRK, NDUFAF3, PSMD13, AKT1, HAP1, PPP5C, LRP8, RNF43, GZMA, JAK2, VPS45, UBE2W, NEDD4, TNF, KDELR1, ERH, SPINK7, UCHL1, TNFRSF14, HSD17B12, RUNX1T1, SLC3A2, XPO5, ZNF202, PSMB10, AK5, TP63, AGO2, LRP2, FLT1, GAB1, LTC4S, OPA1, DNAJB1, ITSN1, AHSA1, DDA1, IQGAP1, RAB5IF, NTRK2, PRKAA2, TNPO3, IRAK4, PRR5, FTSJ1, CLK2, CD19, SFPQ, BLK, RPAP1, E2F4, TMED10, SVIL, PLK1, AFG3L2, H4C9, IL20RA, UBE2H, ESYT2, HSPB3, H4C5, GALNS, VIM, UBE3A, SOD2, PPARD, A2M, SMAD4, WWP2, CDC5L, USF2, PSMB6, PRKD1, PSMD3, GABARAP, PARK7, CRY2, DIS3, UBE2D1, HNRNPM, FANCI, LAMA4, PLXNB1, RBCK1, FBXO11, HGS, UCHL3, CD3D, UBE2D3, PRKDC, KCNA10, AKR1A1, SIN3A, STX7, RANBP1, PRPF4, POU2F1, ZW10, TPM3, GNA12, HIP1R, SEPHS1, BRCA1, PARP11, TCEAL5, NFKB1, PTPN11, DPP3, UBA5, MOS, HIPK2, ELP1, GADD45A, BAZ1B, CD28, PINX1, GCN1, AKT2, MED31, TCP1, FBL, CAV1, GUCY1A2, EMG1, TRAF7, NPLOC4, PPARG, AGTR1, APOA1, RTCA, ARNT, PTPN2, FBXW11, MED9, MAP3K12, COL1A1, KLHL42, TAF9, H2AX, CHP1, NRAS, PSMD5, ANP32A, MAGI1, PABPC4, POR, PSMC6, ASGR1, RAD23A, DNAJB6, TCHP, HSPB6, HDAC3, GNB1, GH1, JUN, IRF4, NXF2, TSC22D4, CRK, TARDBP, RABGEF1, MCM7, KRT17, PSMB7, AHCY, VHL, UBE2E3, SVIP, MST1R, CLK4, MCF2, TRIM23, NME1-NME2, FAM107A, ELOC, WWP1, VCPIP1, FKBP6, POP7, EXOSC6, CLTC, FKBP1A, TRAPPC2, IRAK1, GAPDH, USP7, KRT78, PSMD1, UBASH3A, TSC22D1, EIF4G1, TAP2, FANCA, BAG6, SDC3, S100A6, ZBTB16, MMS19, PLAUR, SMURF1, SEC61A2, TMPRSS15, NXF1, KRT82, HIRA, NCKAP1, UFD1, FST, AMOT, FANCD2, UCHL5, SH3KBP1, PCID2, RTN3, DNAJA2, LAMTOR1, ARL15, EEF1D, XRCC6, MMP25, SGTA, PSMC5, CHM, CTSL, SAP18, ATAD3A, RHPN2, TRIP13, ZNF24, PAK2, ABL1, LAPTM5, TAF4, APOH, CHD8, DAPP1, TAB2, CDT1, MPG, TGFBR1, COP1, CUL4A, POLI, RPS9, RARA, RHOB, MCL1, MYO6, ALDOB, DDOST, PLEKHO1, OTUD7B, LRIF1, DSP, HSPA4, IPO4, KRT8, PSPH, PCBD1, PRKAG2, MAPK10, PLAU, WWOX, TGM1, CLEC4G, MYD88, ELF3, RPL22, DNAJB2, GPX1, ANXA2, KRT18, PAX8, FLT3, MCC, SERBP1, SURF4, FOS, UBA1, PSMC2, EPOR, GTF2IRD1, NOL8, TYSND1, UIMC1, PCBP1, SHMT2, DARS1, CDC37L1, CFLAR, NDC80, DNAJA1, CBL, ATG4C, PON2, GTF2B, HSPA14, CITED1, UVRAG, CNOT8, SNCB, DTX3, HIRIP3, RABAC1, MMP2, TJP1, ATOX1, EIPR1, LIN9, PLS3, YWHAH, RXRB, TM4SF1, IL1R1, DYNLL1, PMS1, PQBP1, TELO2, SLC25A11, GNAS, CAND1, GAK, SIGMAR1, SH3BP2, JAK1, MIF, SUMO4, MOB4, KRT7, ACTA1, PPP2R5A, DHX9, ATG7, RBX1, PSMD7, SELENOS, RAD23B, HCK, PROX1, IRF3, CARD8, MON1B, PSTPIP1, ERBB2, PSMD14, BMPR1B, ZBED1, SH3BP4, SUPT16H, YWHAG, RPL31, GAB2, ETS1, SP1, PLSCR1, HSPB2, NDUFA2, PFDN6, XRCC5, RIPK3, TP73, SGK1, FAF2, MICOS13, MAGEB2, B4GALT3, TMPO, RPL3, HIF1A, PSMA4, NDRG1, USP14, LOXHD1, CDC34, NEDD4L, IL6ST, RELA, MME, VAV2, DAPK1, UBE3C, RAP2A, SF3B3, COPB2, LIN54, EWSR1, MARK3, EGFR, LARS1, COX15, UBXN10, POLR2M, COPS6, LYAR, MAPKAPK3, CCL14, LAMTOR2, LCP2, HLA-A, FAM124A, NEDD9, TRIAP1, HLA-B, HSPA8, VPS18, TRIP6, TXNIP, SMAD2, USP10, DNAAF5, TAF1, WDR20, RPS3A, HEATR1, RBL2, UQCRC1, PSMA5, KRT31, MTHFD2, PSMB9, MAP2K1, ACTB, PACSIN2, DYNLRB1, RIOK3, VAPA, DMWD, AGO4, PSMB5, KHDRBS1, ARMC6, IRS4, MYBL2, DEDD, CTPS1, LYN, CDKN1B, BAG4, TOP1, SLX4, DUSP1, MID1, GNAI1, H4C4, YJU2B, SYK, PSMC3, FKBP4, PSMD11, PHLDA3, PTN, MAP3K8, USP19, TCEAL1, STARD13, ACY1, MDFI, ARRB1, HDAC10, FUS, SCAND1, USP20, FBP1, SLC25A12, MAPK12, EDNRB, ARIH2, RPS27A, AGO3, GNA15, ATP6V1E1, TAF2, TFDP2, SLX1B, CLTA, TIMM50, GNAQ, CASP8, USP9Y, TAF6, EXOSC8, VSIG8, AIP, USP11, RIN1, SSR3, KHSRP, CDX2, VDAC1, CASP4, TNIK, SIAH1, KAT7, PPIL2, CCND2, UBXN8, BRAF, HYOU1, ATXN3, ITK, TIMP2, PIP, VARS1, PSMB2, GLB1, VDAC2, PABPN1, TSNAX, TNFRSF10D, ZNF41, MAPK14, CEP250, MYC, MYO1D, BCR, CDK1, CERS2, S100A1, SNAPC4, TAB1, DVL2, TADA3, RORB, PRKCD, S100B, FSHR, CRYGC, ZSCAN20, USP5, BAG2, YBEY, UBE2U, PMS2, SLX1A, NXF3, POMP, WIPI2, ADAMTS4, MAPT, UBE2E1, ACTG1, MAP3K3, ELF5, HTR1E, STK11, MAP3K14, CHTF18, YAP1, BCAR1, PIK3C2A, PTTG1, PDLIM7, EXOSC3, SRPRB, VPS33A, STAT3, CUL9, PRKCA, TERT, ALB, PSMD6, RPL23A, CSNK2A1, EIF2AK2, ZSCAN21, TUSC2, PCNA, DXO, PDCD6IP, SMAD9, KRTAP4-12, TAF10, HSBP1, MYOD1, MAPKAPK2, NDUFS5, RARB, RGS2, PSMA3, RHOA, SIM1, SHC1, FYN, PPID, USP25, TNFRSF1B, TBP, ZKSCAN7, WDR1, GSTK1, NPAS2, CCDC47, APEX1, SLC25A10, OTUD5, PRKAG1, NR2C2, ATXN7, PSME1, FAM162A, LEP, SAP30, NTRK1, DOK2, CTRC, C7orf25, CYFIP2, NELFB, NFIC, B2M, PRKCI, PDS5A, PAAF1, H4C13, RNF125, EPRS1, GRIN1, LAMTOR3, CD101, CFL1, SPART, ARRB2, AMFR, SOX9, DNMBP, VRK1, HSP90AA1, CCDC85B, HERC3, ENTREP1, RBM48, STX1A, GTF2I, HADHA, SARNP, RBBP4, USP49, DSG1, ZNF263, WRAP73, GEMIN4, DNAJC3, MET, RCC1, UBE2D2, NOC2L, ANK2, STK3, TAF11, CDK4, USP45, CACNA1E, TAF12, RNF20, HCFC1, TRIM39, PIAS1, ELOB, RB1, BCL2, UBASH3B, PPP1R15A, CD58, SRP14, BAG3, CPT1A, MTPN, TFDP1, ZFYVE16, MAPK3, MDM2, ZNF250, NOS1, NUP205, EIF3A, MTHFD1, SERP1, VAV1, KRT34, DPM1, BCL2L1, PTEN, PRKAB1, TNFRSF1A, CKAP4, ATXN1, NASP, PFKP, RICTOR, TMEM33, NOS1AP, PTGES3, SLC5A1, BLVRB, SMYD3, PDE6D, SCHIP1, CTSA, SIAH2, KRT33B, RPS29, EOLA1, GPN1, RAP1A, OPRM1, HSPBP1, ZHX1, PSMA6, FNBP1, NR3C2, ATP2A3, ELN, MAP2K7, NCK1, ALYREF, MAPK13, HSPB1, ADRM1, OTUD4, COPG1, CIAO1, CHD3, H4C6, TEX11
Column: 41598_2019_41406_MOESM2_ESM.xlsx-Pairs-Gene_2
Caption: Supplementary Info

Paper: PMC6425008 (part 2 of 2)
